Gene lists read by software from the paper's tables and supplementary files (Rummagene). Names were converted to human gene symbols, whatever the organism studied; row order is not kept.

Genes (5): AQP12A, CDH17, LMLN, PCSK1, PUF60
Column: oncotarget-06-40588.nxml--Gene
Caption: in three of five patients considered to have IHES. These are summarized in Table **2**  Overview of mutations detected by whole-exome sequencing of IHES patient samplesLMLNCDH17PUF60AQP12APCSK1

Genes (117): ACADM, ACKR1, ACP1, AFAP1, AIRIM, ANKRD13A, ANKRD53, ARHGAP23, ATG16L2, ATG7, ATP13A4, B3GNT3, BTG2, C3, CARS1, CCDC172, CCS, CELF4, COLEC11, CREB3L2, CRIP2, CUX2, DGKZ, DIP2C, DOCK10, DRC2, EMILIN1, EPS8L1, ERICH1, FAM171A2, FAM90A1, FBLN7, FBXO47, FN3K, FNDC1, FOSB, GLI4, GNA12, GPR171, GSPT1, GSTM1, GSTM5, HIF3A, HIVEP3, HLA-C, HLA-DRB1, HSD17B1, ICMT, KCNK3, LGR6, LOC391322, LRRC61, LYZL1, MAP10, MAP2K7, MARCHF1, MDGA1, MTHFD1, MYH15, NCK2, NECAB3, NEDD4L, NMB, NPAS3, OXT, PALD1, PCDHGA2, PCGF3, PDE1C, PF4, PLD6, PLXNB2, PM20D1, PRSS22, PTGFRN, PTGR3, PTH1R, PTPRN2, RAB3IL1, RAI1, RBFOX1, RC3H1, RIN1, RPH3AL, RPS6KA2, RYR1, S100A13, SDK1, SHANK2, SLC17A3, SLC39A4, SMURF1, SORBS2, SOX18, SPAG11B, SPTBN1, SPTLC2, SS18L2, SSUH2, TBCD, TCF7L2, TCTN1, TECR, TESMIN, TNFRSF6B, TNXB, TP53I13, TRIM41, TSEN54, TSKS, TTLL10, VAMP3, VSTM1, ZMIZ1, ZNF681, ZNF718, ZNF8
Column: oncotarget-06-40588-s002.docx-0-Neighboring_gene
Caption: that could differentiate between reactive eosinophilia and known - and suspected - clonal eosinophilia (**Supplementary Table 2**)

Paper: PMC4747354
